Paper: PMC13587397
Gene lists read by software from the paper's tables and supplementary files (Rummagene). Names were converted to human gene symbols, whatever the organism studied; row order is not kept.

Column: 12916_2026_4893_MOESM1_ESM.docx-8-Protein
Genes (1573): A1BG, AAMDC, AARSD1, ABHD14B, ABL1, ABRAXAS2, ACAA1, ACE2, ACHE, ACOT13, ACOX1, ACP5, ACP6, ACRBP, ACSL1, ACTN2, ACVRL1, ACY1, ACY3, ACYP1, ADA, ADAM12, ADAM15, ADAM8, ADAMTS13, ADAMTS15, ADAMTS4, ADAMTS8, ADAMTSL2, ADAMTSL4, ADAMTSL5, ADD1, ADGRB3, ADGRD1, ADGRE2, ADGRE5, ADGRF5, ADGRG2, ADH4, ADIPOQ, ADM, AGER, AGRN, AGXT, AHCY, AIF1, AIFM1, AK1, AK2, AKAP12, AKR1B1, AKT1S1, AKT2, AKT3, ALDH1A1, ALDH3A1, ALPP, AMBP, AMIGO2, AMOTL2, AMY2A, ANG, ANGPT1, ANGPTL2, ANGPTL4, ANKMY2, ANPEP, ANXA1, ANXA11, ANXA2, ANXA3, ANXA4, ANXA5, AOC3, AP1G2, AP2B1, AP3B1, AP3S2, APBB1IP, APCS, APEX1, APLP1, APOA1, APOA2, APOF, APOL1, APP, APPL2, ARAF, ARB2A, AREG, ARF6, ARHGAP45, ARHGAP5, ARHGEF1, ARHGEF10, ARHGEF12, ARL13B, ARL2BP, ARNT, ARSA, ARSB, ART3, ASAH1, ASGR1, ASGR2, ASPN, ASPSCR1, ASRGL1, ATG16L1, ATG4A, ATOX1, ATP1B2, ATP1B4, ATP5IF1, ATP6V1F, ATP6V1G1, ATRAID, ATXN2L, ATXN3, AXIN1, AXL, AZI2, AZU1, B2M, B3GNT7, BACC1, BACH1, BAG4, BAG6, BAIAP2, BANK1, BAX, BCAM, BCAN, BCAT1, BCAT2, BCHE, BCL2, BCL2L1, BCL2L11, BCR, BDNF, BECN1, BEX3, BGLAP, BGN, BHMT2, BID, BIN2, BIRC2, BLMH, BLNK, BLOC1S3, BLVRB, BMP6, BNIP2, BNIP3L, BOC, BOLA1, BPIFA2, BPIFB2, BRAP, BRDT, BRK1, BRSK2, BSG, BST2, BTC, BTN3A2, C19orf12, C1QTNF9, C1R, C1RL, C1S, C1orf116, C2, C2orf69, C3, C4BPB, C5, C9, C9orf40, CA1, CA12, CA13, CA14, CA2, CA3, CA4, CA5A, CA6, CA9, CACNB3, CACYBP, CALCA, CALCOCO2, CALY, CAMKK1, CAMSAP1, CANT1, CAPG, CARHSP1, CASC3, CASP1, CASP10, CASP2, CASP3, CASP7, CASP8, CASP9, CAT, CC2D1A, CCDC134, CCDC28A, CCDC80, CCL13, CCL14, CCL16, CCL17, CCL18, CCL19, CCL20, CCL21, CCL22, CCL23, CCL26, CCL27, CCL3, CCL4, CCL5, CCL7, CCL8, CCN2, CCN3, CCN4, CCNE1, CCS, CCT5, CD109, CD14, CD163, CD1C, CD200, CD226, CD27, CD274, CD2AP, CD300A, CD300C, CD300E, CD300LF, CD300LG, CD302, CD36, CD38, CD3D, CD4, CD40, CD40LG, CD46, CD48, CD5, CD58, CD63, CD69, CD7, CD72, CD74, CD83, CD84, CD8A, CD99, CD99L2, CDA, CDAN1, CDC26, CDC27, CDC37, CDC42BPB, CDCP1, CDH17, CDH2, CDH23, CDH5, CDH6, CDHR2, CDHR5, CDKN1A, CDKN2D, CEACAM1, CEACAM16, CEACAM3, CEACAM8, CEBPA, CEBPB, CELA2A, CELA3A, CELSR2, CENPF, CEP170, CEP20, CEP290, CEP43, CEP85, CERT1, CES1, CES2, CETN3, CFB, CFH, CFHR2, CFHR4, CFHR5, CFI, CFP, CGREF1, CHAC2, CHCHD10, CHCHD6, CHGA, CHI3L1, CHLSN, CHM, CHMP6, CHRDL1, CIAPIN1, CIRBP, CIT, CKAP4, CKB, CLEC1B, CLEC3B, CLEC4A, CLEC4D, CLEC4G, CLEC5A, CLEC6A, CLEC7A, CLIP2, CLMP, CLNS1A, CLPP, CLSTN2, CLTA, CMC1, CNP, CNPY2, CNPY4, CNST, CNTN1, CNTN2, CNTN3, CNTN4, CNTN5, CNTNAP4, COCH, COL15A1, COL18A1, COL2A1, COL4A1, COL6A3, COLEC12, COMMD1, COMT, COQ7, CORO1A, CORO6, COX5B, COX6B1, CPA4, CPB1, CPB2, CPE, CPM, CPPED1, CPXM1, CR2, CRACR2A, CRADD, CREG1, CRELD1, CRELD2, CRHBP, CRIM1, CRIP2, CRISP2, CRKL, CRTAC1, CRX, CRYBB1, CRYGD, CRYZL1, CSDE1, CSF1, CSF1R, CSF3, CSF3R, CSNK1D, CSNK2A1, CSPG4, CST3, CST5, CST7, CSTB, CTF1, CTRC, CTRL, CTSC, CTSD, CTSE, CTSL, CTSO, CTSZ, CWC15, CXADR, CXCL1, CXCL10, CXCL11, CXCL13, CXCL14, CXCL16, CXCL17, CXCL3, CXCL5, CXCL6, CXCL8, CYB5R2, CYTL1, DAAM1, DAB2, DAG1, DAPK2, DAPP1, DARS1, DBI, DBN1, DBNL, DCTD, DCTN1, DCTN2, DCTN6, DCTPP1, DDAH1, DDC, DDHD2, DDI2, DDR1, DDT, DECR1, DFFA, DGKA, DIABLO, DIPK1C, DKK1, DLG4, DNAJA2, DNAJA4, DNAJB1, DNAJB14, DNAJB2, DNAJB6, DNAJB8, DNAJC21, DNAJC6, DNAJC9, DNM1, DNM3, DNMBP, DNPH1, DOK1, DOK2, DPP4, DPP6, DPP7, DPT, DPY30, DRC8, DRG2, DSC2, DSG2, DTD1, DTNB, DTYMK, DUT, DXO, DYNLT1, DYNLT3, EBAG9, ECHDC3, ECHS1, ECI2, EEF1D, EFCAB14, EFNA1, EFNA4, EGF, EGLN1, EHBP1, EHD3, EIF2AK2, EIF4B, EIF4E, EIF4EBP1, EIF4G1, EIF4G3, ELAC1, ELOA, ELOB, ENAH, ENG, ENO1, ENO2, ENPP2, ENPP6, ENPP7, ENTR1, EPHA1, EPHA4, EPHX2, EPO, ERBB3, ERBB4, ERBIN, EREG, ERI1, ERN1, ERP29, ERP44, ESAM, ESM1, ESR1, ESYT2, EVI5, EXTL1, EZR, F10, F11R, F12, F13B, F2R, F7, F9, FABP2, FABP3, FABP4, FABP5, FABP6, FADD, FAM13A, FAM20A, FAM3C, FARSA, FBLN2, FBP1, FCAMR, FCAR, FCER2, FCGR2B, FCN1, FCN2, FCRL2, FEN1, FETUB, FGA, FGD3, FGF12, FGF16, FGF2, FGFBP1, FGFBP3, FGFR2, FGFR4, FGL1, FGR, FHIT, FIS1, FKBP14, FKBP4, FKBP5, FKBP7, FKBPL, FLI1, FLRT2, FLT1, FLT3, FLT3LG, FMNL1, FN1, FNDC1, FOLH1, FOLR1, FOLR2, FOSB, FOXJ3, FOXO1, FOXO3, FRZB, FSHB, FST, FSTL1, FSTL3, FUOM, FURIN, FUS, FUT8, FXN, FXYD5, FYB1, FZD8, GADD45GIP1, GALNT10, GALNT2, GALNT5, GAPDH, GAS6, GATD3, GBP1, GCC1, GCHFR, GCLM, GDF15, GFER, GFRA1, GFRA2, GFRA3, GGACT, GGCT, GGH, GGT1, GGT5, GHR, GHRL, GIGYF2, GIP, GIPC2, GIPC3, GIT1, GLA, GLB1, GLO1, GLOD4, GLRX, GLRX5, GM2A, GMFG, GMPR, GMPR2, GNPDA2, GOLGA3, GOLM2, GOPC, GORASP2, GP1BA, GP1BB, GP5, GP6, GPC5, GPD1, GPI, GPKOW, GPR37, GPRC5C, GRAP2, GRHPR, GRPEL1, GSTA1, GSTA3, GTPBP2, GUCA2A, GUK1, GUSB, GYS1, GZMA, HAGH, HAO1, HARS1, HAVCR1, HBEGF, HCLS1, HDAC8, HDDC2, HDGF, HDGFL2, HEG1, HEPACAM2, HEXIM1, HGF, HGFAC, HGS, HHEX, HIF1A, HIP1R, HJV, HMBS, HMGCL, HMOX2, HNMT, HNRNPK, HNRNPUL1, HPCAL1, HPSE, HS1BP3, HS6ST1, HS6ST2, HSDL2, HSP90B1, HSPA1A, HSPA2, HSPB1, HSPG2, HTRA2, HYAL1, HYOU1, ICA1, ICAM1, IDUA, IFI30, IFIT1, IFNL1, IFNLR1, IFNW1, IFT20, IGBP1, IGDCC4, IGF2R, IGFBP1, IGFBP2, IGFBP4, IGFBP6, IGSF21, IGSF8, IGSF9, IKBKG, IKZF2, IL10RB, IL12B, IL13RA1, IL15, IL16, IL17C, IL18, IL18BP, IL18R1, IL19, IL1B, IL1R1, IL1R2, IL1RAP, IL1RN, IL21R, IL2RA, IL6, IL7, IL7R, ILKAP, IMMT, IMPACT, ING1, INHBB, INHBC, INPP5D, INPPL1, IPCEF1, IQGAP2, IRAG2, IRAK1, IRAK4, ISLR2, ISM1, ISM2, IST1, ITGA11, ITGA2, ITGA5, ITGA6, ITGAM, ITGAV, ITGB1BP2, ITGB2, ITGB7, ITGBL1, ITIH4, ITM2A, ITPA, ITPR1, ITPRIP, JAM3, JPT2, JUN, KAZN, KCTD5, KDM3A, KDR, KHK, KIFBP, KIT, KITLG, KLB, KLF4, KLHL41, KLK10, KLK14, KLK15, KLK3, KLK7, KLK8, KRT18, KRT5, KYAT1, L3HYPDH, LACTB2, LAG3, LAIR1, LAMA4, LAMB1, LAMP2, LAMP3, LAP3, LARP1, LAT, LAT2, LATS1, LBP, LBR, LCAT, LCN2, LCP1, LDLR, LDLRAP1, LEP, LETM1, LGALS1, LGALS3BP, LGALS4, LGALS8, LGALS9, LGMN, LHPP, LIFR, LILRA2, LILRA5, LILRB4, LIPF, LMNB2, LONP1, LPCAT2, LPL, LRCH4, LRG1, LRIG1, LRIG3, LRP1, LRP11, LRPAP1, LRRC59, LRRFIP1, LRTM2, LSP1, LTA4H, LTBP3, LTBR, LXN, LY6D, LY96, LYN, LYPD3, LYSMD3, LYVE1, LZTFL1, M6PR, MAD1L1, MAGED1, MAMDC2, MAMDC4, MAN2B2, MANF, MAP2, MAP2K1, MAP2K6, MAP3K5, MAP4K5, MAPK9, MARS1, MASP1, MAVS, MAX, MCAM, MCEMP1, MCFD2, MDGA1, MDH1, MDK, MECR, MED18, MEGF10, MEGF9, MELTF, MESD, METAP1D, METAP2, MFGE8, MGLL, MGMT, MIA, MICALL2, MIF, MINDY1, MINK1, MITD1, MKI67, MME, MMP1, MMP10, MMP12, MMP7, MMP8, MMP9, MNDA, MOCS2, MPHOSPH8, MPI, MPIG6B, MPO, MPRIP, MRI1, MRPL24, MRPL58, MSLN, MSRA, MST1, MTDH, MTHFSD, MTIF3, MTSS1, MTSS2, MTUS1, MUC13, MVK, MXRA8, MYCBP2, MYDGF, MYH9, MYL3, MYL4, MYO9B, MYOC, MYOM2, MYOM3, MZB1, MZT1, NAA80, NACC1, NADK, NAGA, NAGK, NAMPT, NAP1L4, NBL1, NBN, NCAM1, NCAM2, NCAN, NCF2, NCK2, NCLN, NCR3LG1, NCS1, NDUFA5, NDUFB7, NDUFS6, NEB, NECAP2, NECTIN2, NEDD4L, NEDD9, NEK7, NELL1, NENF, NEXN, NFAT5, NFATC1, NFATC3, NFE2, NFKB1, NFKBIE, NFU1, NFX1, NFYA, NGRN, NHERF1, NHLRC3, NID1, NID2, NINJ1, NIT1, NIT2, NME3, NMI, NMNAT1, NMT1, NOMO1, NOS3, NOTCH1, NOTCH3, NPC2, NPDC1, NPL, NPPC, NRGN, NRP1, NRP2, NRTN, NSFL1C, NT5C, NT5C1A, NT5C3A, NT5E, NTRK3, NUB1, NUCB2, NUDC, NUDT16, NUDT5, NUMB, NXPH3, OCLN, ODAM, OGA, OGFR, OGN, OLR1, OMD, OMG, OPHN1, OPLAH, ORM1, OSCAR, OSM, OTUD6B, OTUD7B, OXT, P4HB, PACS2, PADI4, PAG1, PAGR1, PAK4, PALM, PALM2AKAP2, PAMR1, PAPPA, PARD3, PARK7, PARP1, PAXX, PCBD1, PCBP2, PCDH12, PCDH17, PCDHB15, PCSK9, PCYT2, PDAP1, PDCD1LG2, PDCD5, PDE5A, PDGFA, PDGFB, PDGFC, PDIA3, PDIA4, PDIA5, PDLIM7, PDP1, PDZK1, PEAR1, PEBP1, PECR, PENK, PF4, PFDN2, PFKFB2, PGD, PGF, PGLYRP1, PGM2, PGR, PHACTR2, PHLDB1, PHOSPHO1, PI3, PIBF1, PIGR, PIK3AP1, PIKFYVE, PILRA, PILRB, PINLYP, PKD1, PKD2, PKLR, PKN3, PLA2G10, PLA2G15, PLA2G1B, PLA2G2A, PLA2G4A, PLA2G7, PLAT, PLAU, PLAUR, PLCB2, PLEKHO1, PLG, PLIN1, PLIN3, PLPBP, PLSCR3, PLTP, PLXDC2, PLXNA4, PLXNB3, PMM2, PMVK, PNLIP, PNMA1, POLR2F, POMC, PON2, PPBP, PPCDC, PPIB, PPIF, PPM1B, PPM1F, PPME1, PPP1CC, PPP1R12A, PPP1R14A, PPP1R2, PPP1R9B, PPP2R5A, PPP3R1, PQBP1, PRAP1, PRCP, PRDX1, PRDX2, PRDX3, PRDX5, PREB, PRKAB1, PRKAR1A, PRKAR2A, PRKG1, PRKRA, PRL, PROC, PROK1, PROS1, PRSS27, PRSS8, PRTFDC1, PRTG, PRTN3, PSAP, PSAPL1, PSG1, PSIP1, PSMD1, PSMD9, PSME1, PSME2, PSMG3, PSMG4, PSTPIP2, PTGDS, PTGES2, PTH, PTN, PTP4A3, PTPN1, PTPN6, PTPN9, PTPRZ1, PTRHD1, PTS, PVR, PXN, PYY, PZP, QDPR, QPCT, RAB10, RAB11FIP3, RAB27B, RAB2B, RAB33A, RAB39B, RABEP1, RABGAP1L, RAD23B, RALB, RANBP1, RANBP2, RAP1A, RAPGEF2, RARRES2, RASSF2, RBFOX3, RBKS, RBM17, RBP2, RBP5, RBP7, RBPMS2, RCOR1, RECK, REEP4, REG4, RELT, REN, RETN, RGCC, RGMA, RGS10, RIDA, RIGI, RILP, RILPL2, RNASE1, RNASE3, RNASE4, RNASE6, RNASEH2A, RNASET2, RNF149, RNF168, RNF41, RNF5, ROBO1, ROBO4, RP2, RPA2, RPE, RRAS, RRM2, RRM2B, RSPO1, RSPO3, RTBDN, RTN4IP1, RTN4R, RWDD1, RYR1, S100A11, S100A12, S100A16, S100A4, S100P, SAA4, SAMD9L, SAP18, SBSN, SCAMP3, SCARA5, SCARB2, SCARF1, SCARF2, SCGB2A2, SCGB3A1, SCLY, SCN2A, SCPEP1, SCRG1, SCRN1, SCT, SDC1, SDC4, SDCCAG8, SDHB, SEC31A, SELE, SELENOP, SELP, SELPLG, SEMA3F, SEMA4C, SEMA4D, SEMA7A, SEPTIN3, SEPTIN8, SERPINA1, SERPINA3, SERPINA5, SERPINB1, SERPINB6, SERPINB8, SERPINB9, SERPIND1, SERPINE1, SERPINE2, SERPINF1, SERPING1, SERPINH1, SEZ6L, SEZ6L2, SF3B4, SFRP1, SFRP4, SFTPA1, SFTPA2, SFTPD, SGSH, SH2B3, SH2D1A, SH3GLB2, SHBG, SHISA5, SHMT1, SIAE, SIGLEC8, SIGLEC9, SIRPB1, SIRT1, SIRT2, SIT1, SKAP1, SKAP2, SLA2, SLAMF6, SLAMF8, SLC27A4, SLC39A14, SLC39A5, SLITRK1, SLITRK6, SLMAP, SMAD1, SMAD2, SMAD5, SMNDC1, SMOC1, SMOC2, SMPD1, SMPDL3A, SMS, SMTN, SNAP23, SNAP29, SNAPIN, SNCA, SNED1, SNRPB2, SNX15, SNX2, SNX5, SNX9, SOD1, SORCS2, SORD, SORT1, SOST, SPARC, SPART, SPINK2, SPINK6, SPINT2, SPOCK1, SPON2, SPRED2, SPRR3, SPRY2, SRC, SRP14, SRPK2, SSC5D, SSNA1, ST13, ST6GAL1, STAB2, STAMBP, STAT2, STAT5B, STC1, STIP1, STK11, STK24, STK4, STX16, STX4, STX5, STX6, STX8, STXBP1, STXBP3, SUGP1, SUGT1, SULT2A1, SUMF2, SUOX, SUSD1, SV2A, SWAP70, SYAP1, SYTL4, TACC3, TADA3, TAFA5, TALDO1, TANK, TARBP2, TARS1, TAX1BP1, TBC1D17, TBC1D23, TBC1D5, TBCA, TBCB, TBCC, TBL1X, TCN1, TCN2, TCTN3, TDO2, TDP1, TDRKH, TEK, TFF3, TFPI, TFPI2, TGFA, TGFB1, TGFBI, TGFBR2, TGFBR3, THBS2, THOP1, THPO, THTPA, TIA1, TIE1, TIGAR, TIMM10, TIMM8A, TIMP1, TIMP3, TIPE2, TJAP1, TMED8, TMEM106A, TMEM25, TMPRSS11D, TMPRSS15, TMPRSS5, TMSB10, TNF, TNFAIP2, TNFAIP8, TNFRSF10A, TNFRSF10B, TNFRSF11A, TNFRSF11B, TNFRSF12A, TNFRSF13C, TNFRSF14, TNFRSF17, TNFRSF1A, TNFRSF1B, TNFRSF21, TNFRSF4, TNFRSF6B, TNFRSF8, TNFRSF9, TNFSF13B, TNFSF14, TNIP1, TNN, TNR, TNXB, TOMM20, TOP2B, TOR1AIP1, TP53, TP53I3, TPD52L2, TPK1, TPP1, TPR, TRAF3, TRDMT1, TREH, TREM2, TREML1, TREML2, TRIAP1, TRIM21, TRIM25, TRIM26, TRIM40, TRIM58, TSC1, TSPAN8, TSPYL1, TTF2, TWF2, TXLNA, TXN, TXNDC15, TXNDC5, TXNDC9, TXNRD1, TYMP, UBE2L6, UBE2Z, UBXN1, UFD1, UMOD, UPB1, UROD, USO1, USP25, USP8, VAMP5, VAMP8, VASH1, VASP, VAV3, VEGFA, VEGFB, VEGFC, VEGFD, VIM, VIPR1, VIT, VMO1, VNN1, VPS28, VPS37A, VPS4B, VPS53, VSIG4, VSIR, VTA1, VTI1A, VWA1, VWC2, WARS1, WASF1, WASHC3, WASL, WDR46, WFDC1, WFDC2, WFIKKN2, WNT9A, WWP2, XCL1, XG, XIAP, YAP1, YARS1, YJU2, YOD1, YTHDF3, YWHAQ, ZBP1, ZBTB16, ZBTB17, ZFYVE19, ZHX2, ZNRD2

Column: 12916_2026_4893_MOESM1_ESM.docx-9-Protein
Genes (841): A1BG, ACAA1, ACADSB, ACE2, ACHE, ACOT13, ACOX1, ACP5, ACY1, ACY3, ACYP1, ADAM12, ADAM15, ADAMTS15, ADAMTS8, ADAMTSL4, ADAMTSL5, ADD1, ADGRB3, ADGRE2, ADGRF5, ADGRG2, ADH4, ADIPOQ, ADM, AFM, AGRN, AGXT, AHNAK2, AIFM1, AK1, AKR1C4, ALDH1A1, ALPP, AMBP, AMIGO2, AMOT, AMY2A, ANG, ANGPTL2, ANPEP, ANXA1, ANXA10, ANXA2, ANXA3, AOC3, AP1G2, APBB1IP, APCS, APLP1, APOA2, APOL1, AREG, ARHGEF1, ARHGEF5, ARNT, ARSB, ART3, ART5, ASGR1, ASGR2, ASPSCR1, ATG4A, ATP1B4, ATP5IF1, ATP6V1G2, ATXN3, AXL, AZU1, B3GNT7, B4GAT1, BACC1, BAG4, BAIAP2, BCAM, BCAN, BCHE, BEX3, BGLAP, BGN, BID, BLOC1S3, BMP4, BMPER, BNIP3L, BOC, BPIFB2, BST2, BTD, C1QTNF9, C1R, C1RL, C1S, C2, C3, C4BPB, C5, C9orf40, CA1, CA12, CA14, CA2, CA5A, CA6, CA9, CACYBP, CADPS, CALB2, CALCA, CAMKK1, CANT1, CAPG, CASC3, CAT, CC2D1A, CCDC134, CCDC80, CCL16, CCL19, CCL20, CCL22, CCL23, CCL27, CCL3, CCL7, CCL8, CCNE1, CD109, CD14, CD200, CD209, CD274, CD276, CD2AP, CD300A, CD300C, CD300E, CD300LG, CD302, CD38, CD40, CD58, CD72, CD83, CD8A, CD93, CD99L2, CDA, CDAN1, CDC26, CDH17, CDH2, CDH5, CDH6, CDHR2, CDHR5, CEACAM16, CEACAM8, CEBPA, CELA2A, CELSR2, CES1, CFB, CFC1, CFD, CFH, CFHR2, CFHR4, CFHR5, CFI, CFP, CGA, CGREF1, CHAC2, CHCHD10, CHEK2, CHMP6, CKB, CLEC11A, CLEC4A, CLEC4D, CLEC4G, CLEC4M, CLEC6A, CLMP, CLPP, CLSTN2, CLTA, CLU, CMC1, CNST, CNTF, CNTN1, CNTN2, CNTN3, CNTN4, CNTN5, CNTNAP4, COCH, COL15A1, COL18A1, COL24A1, COL4A1, COMP, COQ7, CORO1A, COX6B1, CPA4, CPB1, CPB2, CPE, CPM, CPPED1, CPXM1, CREG1, CRELD1, CRELD2, CRHBP, CRIP2, CRTAC1, CRYBB1, CSF1, CSF3R, CSPG4, CST3, CST7, CSTB, CTF1, CTRB1, CTRC, CTSB, CTSE, CTSL, CTSO, CTSZ, CX3CL1, CXADR, CXCL10, CXCL11, CXCL13, CXCL17, CYTL1, DAAM1, DBN1, DCN, DCTPP1, DDC, DDI2, DDT, DDX1, DECR1, DIABLO, DKK3, DLK1, DNAJA2, DNAJB1, DNAJB2, DNM3, DNPH1, DPP4, DPP6, DPP7, DPY30, DRC8, DSC2, DSG2, DTYMK, DUT, DYNLT1, ECHDC3, ECHS1, EEF1D, EFCAB14, EFNA1, EGLN1, EIF4E, EIF4EBP1, EIF4G1, EIF5A, ENAH, ENG, ENPP6, ENPP7, EPHA1, EPHA10, EPO, EPS8L2, ERBB3, ERBB4, EREG, ERN1, ERP29, ERP44, ESR1, ESYT2, EZR, F10, F11, F11R, F12, F13B, F2, F3, F7, F9, FABP1, FABP2, FABP4, FABP6, FAM20A, FAM3D, FAS, FCAMR, FCAR, FCGR2B, FCN1, FCN2, FCRL3, FETUB, FGA, FGF12, FGF16, FGF5, FGFBP1, FGFBP3, FGFR4, FGR, FIS1, FKBP4, FKBPL, FLRT2, FLT3LG, FN1, FOLH1, FOLR1, FOSB, FOXO3, FRZB, FSHB, FST, FSTL3, FUOM, FURIN, FXN, FZD8, GADD45GIP1, GAL, GALNT2, GAPDH, GAS6, GASK1A, GATD3, GCC1, GCG, GCHFR, GCLM, GDF2, GFRA1, GFRA2, GFRA3, GGCT, GGT1, GGT5, GHR, GHRL, GIMAP8, GIP, GLA, GLI2, GLO1, GLOD4, GLRX, GLRX5, GMPR2, GOLGA3, GOLM2, GP1BA, GPD1, GPR37, GRHPR, GRPEL1, GSTA3, GUCA2A, GUSB, GZMA, HAO1, HAVCR1, HBEGF, HCLS1, HDAC8, HEG1, HEPACAM2, HEXIM1, HGF, HGFAC, HHEX, HJV, HMBS, HMOX2, HPSE, HS6ST2, HSP90B1, HSPB1, HYAL1, HYOU1, ICAM1, IDUA, IFI30, IFNLR1, IGBP1, IGDCC4, IGFBP1, IGFBP2, IGFBP4, IGFBP6, IGSF21, IGSF8, IGSF9, IKZF2, IL10RB, IL15, IL17A, IL18R1, IL19, IL1R1, IL1RAP, IL1RN, IL20, IL20RA, IL22RA1, IL24, IL31RA, IL32, IL6, IL7R, INHBB, INHBC, INPP5J, IST1, ITGA11, ITGAL, ITGAM, ITGAV, ITGB1, ITGB1BP1, ITGB2, ITGB6, ITGB7, ITGBL1, ITIH4, ITPRIP, JAM3, JPT2, JUN, KDM3A, KIT, KLHL41, KLK10, KLK12, KLK14, KLK4, KLK6, KLK7, KLKB1, KRT19, L3HYPDH, LAIR1, LAMP2, LAMP3, LAYN, LBP, LBR, LCAT, LCN2, LDLR, LEP, LGALS1, LGALS3BP, LGALS4, LGALS8, LGALS9, LHPP, LIFR, LILRA5, LILRB4, LONP1, LPL, LRCH4, LRG1, LRIG1, LRP1, LRPAP1, LRRC59, LTA4H, LTBP2, LTBR, LY96, LYSMD3, LZTFL1, MAMDC2, MAP1LC3A, MASP1, MCAM, MCEMP1, MCTS1, MDGA1, MDH1, MECR, MEGF10, MEGF9, MELTF, MEP1B, METAP1D, MME, MMP10, MMP7, MMP8, MMP9, MNDA, MPO, MRI1, MRPL58, MSLN, MST1, MTDH, MTHFSD, MTIF3, MTPN, MVK, MXRA8, MYBPC1, MYCBP2, MYDGF, MYH9, MYL3, MYOC, MYOM3, MZB1, NADK, NAGA, NAP1L4, NCAM2, NCF2, NCLN, NCS1, NDST1, NDUFB7, NEB, NECTIN2, NEDD9, NFATC3, NFU1, NGFR, NGRN, NHLRC3, NID1, NINJ1, NIT1, NIT2, NMT1, NOMO1, NOS3, NOTCH3, NPDC1, NPHS1, NPPC, NRP1, NRP2, NRTN, NSFL1C, NT5C1A, NT5E, NTF4, NTRK3, NUCB2, NUDT16, OLR1, OMD, OMG, ORM1, OSCAR, OSM, OXT, PAG1, PAK4, PALM2AKAP2, PAMR1, PARK7, PAXX, PBXIP1, PCBD1, PCDH12, PDAP1, PDCD5, PDGFC, PDIA3, PDIA4, PDP1, PDZK1, PEAR1, PEBP1, PENK, PEPD, PF4, PGF, PGLYRP1, PGR, PHACTR2, PHLDB1, PI3, PIBF1, PIKFYVE, PILRA, PILRB, PINLYP, PKD2, PKN3, PLA2G1B, PLA2G2A, PLAT, PLAU, PLAUR, PLG, PLIN1, PLTP, PLXNA4, PNLIP, PNMA1, POMC, PON2, PON3, PPP1R12A, PPP1R14D, PPP1R9B, PRAP1, PRCP, PRDX2, PRDX3, PREB, PRKAR1A, PRND, PROC, PROK1, PROS1, PRSS27, PRSS8, PRTG, PRTN3, PSG1, PSMD9, PSMG3, PSMG4, PTGDS, PTPN9, PTPRF, PTPRZ1, PTRHD1, PXN, PYY, PZP, QDPR, QPCT, RAB10, RAB39B, RAB6A, RABEP1, RANGAP1, RARRES2, RASSF2, RBP2, RBP7, RECK, REN, RETN, RGMA, RIDA, RILP, RNASE1, RNASE4, RNASE6, RNF168, ROBO1, RPA2, RRM2, RTBDN, RTN4IP1, RTN4R, S100A11, SCAMP3, SCARB1, SCARF2, SCPEP1, SCT, SDC1, SDC4, SDHB, SELE, SELP, SELPLG, SEMA7A, SERPINA12, SERPINA3, SERPINA5, SERPINA7, SERPINB8, SERPIND1, SERPINE1, SERPINE2, SERPINF1, SERPING1, SERPINH1, SFRP1, SFRP4, SFTPD, SHBG, SHC1, SHISA5, SIAE, SIRPB1, SIRT1, SIT1, SKAP1, SKAP2, SLAMF8, SLC39A14, SLC39A5, SLC44A4, SMAD1, SMAD5, SMNDC1, SNCA, SNED1, SNU13, SNX15, SOD1, SOST, SOX2, SPART, SPINK2, SPINK4, SPOCK1, SPON2, SPRED2, SRPX, SSC4D, SSC5D, SSNA1, ST13, ST6GAL1, ST8SIA1, STAB2, STC1, STK11, STX16, STX1B, STX5, STX6, STX8, SUMF2, SUSD1, SYAP1, SYTL4, TALDO1, TBCA, TCN1, TCTN3, TDO2, TEK, TFF2, TGFA, TGFB1, TGFBI, TGFBR2, TGFBR3, TGM2, THBS2, THPO, TIGAR, TIMM10, TIMP1, TIMP3, TIPE2, TMEM106A, TMEM25, TMPRSS11D, TMPRSS5, TNF, TNFAIP8, TNFRSF10A, TNFRSF10C, TNFRSF11A, TNFRSF14, TNFRSF17, TNFRSF1A, TNFSF14, TNR, TNXB, TOMM20, TOP2B, TOR1AIP1, TP53, TP53I3, TRAF3, TREM2, TRIAP1, TRIM58, TSC1, TSLP, TXN, TXNDC9, UBE2L6, UBE2Z, UBXN1, UFD1, UMOD, UPK3A, UROD, VAMP5, VAMP8, VASH1, VEGFA, VEGFB, VIT, VNN1, VSIG4, VSIR, VTI1A, VWC2, WASHC3, WASL, WDR46, WFDC12, WFIKKN2, WIF1, XCL1, YARS1, YOD1, YTHDF3, ZBP1, ZCCHC8, ZFYVE19

Column: 12916_2026_4893_MOESM1_ESM.docx-10-Protein
Genes (355): ABL1, ACAA1, ACE2, ACP5, ACSL1, ADAM15, ADAMTS15, ADAMTSL4, ADGRF5, ADH4, AKAP12, ALDH3A1, ALPP, AMIGO2, AMY2A, ANG, ANGPTL2, ANPEP, ANXA5, AP2B1, APEX1, APOA2, APOF, AREG, ARHGAP5, ART3, ASPN, ATP1B4, AXL, B3GNT7, BAIAP2, BCAM, BCAT2, BCL2, BEX3, BGLAP, BID, BPIFB2, BRSK2, BST2, BTN3A2, C1RL, C1S, C9orf40, CA12, CALY, CANT1, CAPG, CASP10, CCDC28A, CCL13, CCL16, CCL26, CCL27, CCN2, CD163, CD1C, CD300A, CD300C, CD302, CD38, CD3D, CD48, CD83, CD8A, CD99, CD99L2, CDA, CDAN1, CEACAM1, CELA2A, CEP290, CES2, CFHR2, CGREF1, CHGA, CLEC4A, CLEC4D, CLEC4G, CLEC7A, CLTA, CNPY2, CNTN4, CNTN5, CNTNAP4, CPA4, CPB1, CREG1, CRTAC1, CRX, CRYGD, CSF3R, CST5, CSTB, CTRL, CTSC, CTSE, CTSL, CTSO, CXCL17, CYTL1, DCTPP1, DDC, DIPK1C, DPP6, DPP7, DSG2, EFCAB14, ENPP2, EPHA1, EPHX2, EPO, EZR, F2R, F9, FABP2, FABP6, FAM20A, FAM3C, FCAMR, FCN1, FCRL2, FEN1, FETUB, FGA, FGF12, FGF16, FGFBP1, FGFBP3, FGFR2, FGFR4, FHIT, FLRT2, FLT1, FLT3LG, FNDC1, FOLR1, FOLR2, FRZB, FSHB, FST, FZD8, GAPDH, GFRA1, GFRA3, GGH, GHRL, GIP, GIPC2, GLRX, GOLGA3, GPR37, GUCA2A, GUK1, GZMA, HAO1, HAVCR1, HEPACAM2, HGFAC, HNRNPK, HS6ST2, HSDL2, HSP90B1, HYAL1, HYOU1, IFI30, IFIT1, IFNL1, IFNW1, IGFBP2, IGSF9, IL15, IL18R1, IL19, IL1B, IL1R1, IL1R2, IL21R, IL2RA, INHBB, INHBC, ISM2, ITGA11, ITGA2, ITGB2, ITGB7, ITGBL1, ITIH4, ITPRIP, JUN, KLK10, KLK14, KLK15, KLK3, KLK7, KRT5, LAIR1, LAMB1, LAMP3, LDLR, LEP, LGALS4, LHPP, LIPF, LPL, LRIG1, LRP1, LRTM2, LTA4H, LTBP3, LXN, LYSMD3, LYVE1, MAMDC2, MAMDC4, MAPK9, MASP1, MCEMP1, MDGA1, MEGF10, MEGF9, MELTF, MESD, MMP10, MOCS2, MPO, MRPL24, MRPL58, MUC13, MYCBP2, MZB1, NACC1, NBL1, NCAM1, NCS1, NEB, NEDD4L, NENF, NFATC3, NFX1, NHLRC3, NIT2, NME3, NPL, NPPC, NT5E, NTRK3, PAG1, PAK4, PAPPA, PCBD1, PDGFC, PDIA5, PDZK1, PEAR1, PENK, PFDN2, PGLYRP1, PGM2, PHOSPHO1, PLA2G10, PLA2G15, PLAU, PLG, PLXNA4, PNMA1, POMC, PON2, PPP1CC, PRAP1, PRL, PROK1, PRTG, PSAPL1, PSG1, PSIP1, PTH, PTP4A3, PYY, RAB39B, RALB, RAP1A, RASSF2, RBP5, RBP7, REG4, REN, RETN, RIGI, RRM2, RTBDN, RYR1, S100A16, SAP18, SCARA5, SCGB2A2, SCN2A, SCT, SDC1, SELENOP, SELPLG, SEMA4C, SEPTIN3, SERPINA1, SERPINA3, SERPINA5, SFTPA1, SFTPD, SH3GLB2, SHISA5, SIGLEC8, SIGLEC9, SLC39A14, SMOC2, SMPDL3A, SMS, SNAPIN, SNED1, SNRPB2, SORD, SPINK2, SPINK6, SPOCK1, ST6GAL1, STC1, SUGP1, SUOX, TCN1, TDO2, TDP1, TFPI, TGFBR2, THBS2, TIE1, TIGAR, TMEM25, TMPRSS15, TNFAIP8, TNFRSF4, TNN, TNR, TPK1, TRAF3, TRDMT1, TREM2, TRIM26, TSPAN8, UPB1, VEGFB, VIM, VIT, VWA1, VWC2, WASL, XG

Column: 12916_2026_4893_MOESM1_ESM.docx-11-Protein
Genes (272): ACE2, ACHE, ACP5, ACY3, ADAMTSL4, ADGRF5, AHNAK2, AKR1C4, ALPP, AMBP, AMIGO2, AMOT, AMY2A, ANPEP, ANXA10, APCS, APOA2, AREG, ARHGEF5, ARNT, ARSB, ART5, ATP1B4, ATP6V1G2, B3GNT7, BAIAP2, BCAM, BEX3, BGLAP, BPIFB2, C1RL, C1S, C3, C4BPB, CA1, CA12, CA5A, CA6, CADPS, CALCA, CCL16, CCL7, CD274, CD276, CD300A, CD300E, CD302, CD38, CD72, CD8A, CD99L2, CDA, CDAN1, CDHR5, CEACAM16, CEACAM8, CELA2A, CFHR4, CGA, CGREF1, CHCHD10, CHEK2, CLEC4A, CLEC4D, CLEC4G, CLEC4M, CNTF, CNTN1, CNTN2, CNTN4, CNTNAP4, COCH, COL24A1, COL4A1, COMP, CPA4, CPB2, CPM, CRTAC1, CSF1, CST7, CTRB1, CTSE, CTSL, CTSO, CXADR, CXCL13, CYTL1, DKK3, DLK1, DPP6, DSC2, DSG2, EFCAB14, ENAH, EPHA10, EPO, ESYT2, EZR, F9, FABP6, FAS, FCAMR, FCAR, FCN1, FCRL3, FETUB, FGF12, FGF16, FGF5, FGFBP1, FGFR4, FLRT2, FLT3LG, FOLR1, FOSB, FOXO3, FRZB, FSHB, FST, FSTL3, FZD8, GAL, GAPDH, GFRA2, GHR, GHRL, GIP, GPR37, GUCA2A, HAVCR1, HGFAC, HMBS, HS6ST2, HSP90B1, HYAL1, HYOU1, IGFBP2, IGSF9, IKZF2, IL15, IL17A, IL18R1, IL19, IL20RA, IL22RA1, IL31RA, IL32, IL6, IL7R, INHBC, INPP5J, ITGA11, ITGAV, ITGB1BP1, ITGB2, ITGB7, ITIH4, JUN, KIT, KLHL41, KLK10, KLK12, KLK4, LAMP3, LAYN, LCN2, LDLR, LGALS4, LTA4H, LYSMD3, MAMDC2, MASP1, MCTS1, MEP1B, MMP10, MMP9, MSLN, MTPN, MXRA8, MYCBP2, NDST1, NEB, NGFR, NGRN, NPHS1, NPPC, NRP2, NRTN, NTF4, ORM1, PBXIP1, PCDH12, PDCD5, PEAR1, PEPD, PI3, PIKFYVE, PILRB, PKN3, PLAT, PLAU, PLG, POMC, PON2, PRAP1, PREB, PRND, PROK1, PROS1, PRSS27, PSG1, PTPN9, PTPRF, PTPRZ1, PYY, RAB39B, RAB6A, RARRES2, RBP2, RECK, REN, RNASE6, RNF168, ROBO1, RTBDN, SCARB1, SCT, SDC1, SELPLG, SEMA7A, SERPINA12, SERPIND1, SFTPD, SHBG, SHC1, SIRPB1, SIT1, SLC39A14, SLC39A5, SLC44A4, SNED1, SNU13, SOST, SOX2, SPINK2, SPINK4, SRPX, ST6GAL1, STC1, STX1B, TCN1, TDO2, TEK, TFF2, TGFBI, THBS2, TIMP1, TMEM25, TNFRSF17, TNR, TRAF3, TSLP, UBXN1, UPK3A, VIT, VWC2, WASL, WFDC12, WIF1, XCL1, ZCCHC8

Column: 12916_2026_4893_MOESM1_ESM.docx-12-Protein
Genes (431): ABO, ACTA2, ACTN4, ACVRL1, ACY3, ADAM9, ADAMTS13, ADAMTS8, ADGRF5, ADGRG2, ADM, AGBL2, AGRN, ALPI, ALPP, ANGPTL3, ANGPTL4, AOC3, APOA2, APOD, APOE, AREG, ARF6, ASAH2, ASGR1, ASGR2, ATP1B3, ATP6AP2, ATP6V1F, ATP6V1G2, ATRAID, B2M, B4GAT1, BCHE, BMP6, BOC, BPIFB1, BRK1, BSG, BST2, BTN2A1, C1QA, C1QTNF5, C1QTNF9, C9, CA3, CA4, CA6, CALCA, CAMKK1, CAPG, CBLN4, CCL13, CCL14, CCL2, CCL25, CCL28, CCL3, CCL7, CCL8, CCN4, CD101, CD14, CD1C, CD209, CD248, CD27, CD274, CD276, CD300A, CD300C, CD300E, CD300LG, CD302, CD46, CD5, CD55, CD59, CD72, CD74, CD79B, CD80, CD83, CDH17, CDH23, CDH3, CDK1, CDON, CDSN, CEACAM19, CEACAM5, CEACAM6, CFC1, CFD, CGREF1, CHCHD10, CHGA, CKAP4, CKB, CLEC14A, CLEC4M, CLEC6A, CLMP, CNTN1, CNTN2, CNTN4, CNTN5, COCH, COL15A1, COL18A1, COL6A3, COL9A1, COLEC12, COQ7, CPQ, CPXM1, CRIM1, CRISP2, CSF1, CSF2, CSRP3, CST3, CTSF, CTSL, CTSV, CX3CL1, CXCL13, CXCL16, CXCL17, CXCL9, DCLRE1C, DDC, DDX25, DKK1, DKK3, DLL1, DLL4, DNER, DPEP1, DPP4, DPP6, DPT, DRAXIN, DTX3, ECHDC3, ECI2, EDA2R, EDIL3, EDN1, EFCAB14, EFEMP1, EFHD1, EFNA1, EFNA4, EGFL7, EGFR, EIF5, ELAVL4, ELN, ELOB, ENAH, ENO3, ENPEP, ENPP5, ENPP6, ENTPD5, EPCAM, EPGN, EPHA1, EPHA2, EPHA4, EPHB4, EPHB6, EPS8L2, ERC2, ERMAP, ESAM, ESM1, F11, FABP3, FABP4, FAM171A2, FAM3C, FAP, FBLN2, FCER2, FGF21, FGF23, FGFBP3, FSHB, FSTL3, GAST, GBA1, GDF15, GDF2, GFOD2, GFRA1, GLI2, GM2A, GOLM2, GP1BA, GPA33, GPD1, GPIHBP1, GPR37, GRPEL1, GUCY2C, HAVCR1, HAVCR2, HGF, HMOX1, HS6ST1, HSPB6, HSPG2, HYOU1, IDO1, IDS, IFNLR1, IGDCC4, IGF1R, IGFBP2, IGFBP4, IGFBP6, IGFBP7, IGFBPL1, IGFL4, IL10, IL10RB, IL15, IL15RA, IL17C, IL18BP, IL1R2, IL20RB, IL2RA, IL31RA, IL33, IL4, IL4R, IL6, INHBB, ISM1, ITGA11, ITGAM, ITGAV, ITM2A, JAM2, KCNH2, KDR, KIR2DL3, KLRD1, L3HYPDH, LAG3, LAIR1, LAMP3, LAYN, LBP, LEP, LGALS4, LGALS9, LILRB4, LMNB2, LMOD1, LRG1, LRP11, LRRN1, LRTM2, LTA4H, LTBP2, LTBR, MAMDC2, MANSC1, MB, MBL2, MDK, MFAP3, MMP3, MRC1, MSMB, MSR1, MST1, MYBPC1, MYL3, MYL4, MZB1, NAAA, NBL1, NCAM2, NECTIN2, NECTIN4, NEK7, NELL1, NELL2, NID1, NOS1, NOS3, NOTCH3, NPC2, NPDC1, NPPB, NRCAM, NT5C1A, NUCB2, NXPE4, OCLN, ODAM, OGN, OSCAR, PALM2AKAP2, PCDH9, PDCD1, PDP1, PF4, PGA4, PGF, PHOSPHO1, PIK3IP1, PILRA, PLAUR, PLXDC2, PODXL2, POLR2F, PRG2, PSAP, PTN, PTPRF, PTX3, QPCT, RAB39B, RARRES1, RBFOX3, RBP2, REG1A, REG1B, RELT, RET, RETN, RIGI, RNASE1, RNASE6, RNASET2, RNF149, RPS10, RSPO1, RSPO3, SCARB2, SCGB3A1, SCN4B, SCRG1, SDC1, SDHB, SEL1L, SELE, SELPLG, SEMA3F, SEPTIN8, SERPINA4, SERPINA6, SERPINC1, SERPINF1, SFTPA2, SHISA5, SIGLEC6, SLAMF1, SLAMF6, SLAMF7, SLC39A5, SMOC1, SPINK1, SPINK6, SPON1, SPP1, SPRR3, SRPX, ST3GAL1, ST6GAL1, SUSD5, SYT1, TFF3, TFPI2, TFRC, TGFBR2, TGOLN2, THBD, THPO, THY1, TIMD4, TIMP1, TIMP4, TMED1, TMPRSS5, TNC, TNF, TNFAIP8, TNFRSF10A, TNFRSF10B, TNFRSF11A, TNFRSF12A, TNFRSF14, TNFRSF19, TNFRSF1A, TNFRSF1B, TNFRSF21, TNFRSF4, TNFRSF6B, TNFRSF8, TNFRSF9, TNPO1, TNR, TP53BP1, TREM2, TREML2, TSPAN15, TTR, UHRF2, ULBP2, UMOD, VCAM1, VCAN, VEGFA, VIT, VSIG10L, VSIG2, VSIG4, VWC2, VWF, WFDC12, WFDC2, WNT9A, XG, YAP1

Column: 12916_2026_4893_MOESM1_ESM.docx-13-Protein
Genes (186): ACVRL1, ADAMTS13, ADAMTS8, ADGRF5, ADGRG2, ADM, AGRN, AOC3, APOA2, ASGR2, ATP6V1F, B2M, BCHE, BOC, BSG, BST2, C9, CA4, CA6, CALCA, CAMKK1, CAPG, CCL13, CCL14, CCL3, CCL7, CCL8, CCN4, CD14, CD27, CD300A, CD300C, CD300E, CD300LG, CD302, CD46, CD72, CD74, CD83, CDH17, CDH23, CGREF1, CHCHD10, CHGA, CKAP4, CKB, CLEC6A, CLMP, CNTN1, CNTN4, COL15A1, COL18A1, COL6A3, COLEC12, CRIM1, CRISP2, CSF1, CST3, CTSL, CXCL13, CXCL16, CXCL17, DDC, DKK1, DPP6, DPT, ECHDC3, ECI2, EFCAB14, EFNA1, EFNA4, ENAH, ENPP6, EPHA1, EPHA4, ESAM, ESM1, FABP4, FAM3C, FBLN2, FCER2, FGFBP3, FSHB, FSTL3, GDF15, GFRA1, GM2A, GOLM2, GP1BA, GPR37, GRPEL1, HAVCR1, HGF, HSPG2, HYOU1, IFNLR1, IGFBP2, IGFBP4, IGFBP6, IL10RB, IL15, IL17C, IL18BP, IL2RA, IL6, ISM1, ITGA11, ITGAM, ITGAV, LAG3, LAIR1, LAMP3, LEP, LGALS9, LILRB4, LMNB2, LRG1, LRP11, LTBR, MAMDC2, MYL3, MZB1, NBL1, NECTIN2, NID1, NOS3, NOTCH3, NPC2, NPDC1, NT5C1A, NUCB2, OCLN, ODAM, PALM2AKAP2, PF4, PGF, PILRA, PLAUR, PLXDC2, POLR2F, PSAP, PTN, RAB39B, RBFOX3, RELT, RETN, RNASE1, RNASE6, RNASET2, RSPO1, SCARB2, SCGB3A1, SCRG1, SDHB, SELE, SELPLG, SEMA3F, SEPTIN8, SFTPA2, SHISA5, SLAMF6, SLC39A5, ST6GAL1, TFF3, TFPI2, TGFBR2, TIMP1, TMPRSS5, TNF, TNFRSF10A, TNFRSF10B, TNFRSF11A, TNFRSF12A, TNFRSF14, TNFRSF1A, TNFRSF1B, TNFRSF21, TNFRSF4, TNFRSF6B, VEGFA, VIT, VSIG4, VWC2, WFDC2, WNT9A, YAP1

Column: 12916_2026_4893_MOESM1_ESM.docx-14-Protein
Genes (114): ADAMTS8, ADGRF5, ADGRG2, ADM, AGRN, ALPP, APOA2, ASGR1, ASGR2, ATP6V1G2, BCHE, BOC, BST2, CA6, CAPG, CCL3, CCL7, CCL8, CD14, CD209, CD276, CD300A, CD300LG, CD302, CD83, CDH17, CGREF1, CHCHD10, CKB, CLEC4M, CLEC6A, CLMP, CNTN1, CNTN4, CNTN5, CSF1, CST3, CTSL, CX3CL1, CXCL13, CXCL17, DDC, DPP6, EFCAB14, ENPP6, EPHA1, EPS8L2, F11, FABP4, FGFBP3, FSHB, FSTL3, GDF2, GFRA1, GOLM2, GP1BA, GPR37, GRPEL1, HAVCR1, HGF, HYOU1, IGDCC4, IGFBP2, IGFBP4, IGFBP6, IL10RB, IL15, IL6, ITGA11, ITGAM, ITGAV, LAIR1, LAMP3, LAYN, LEP, LGALS4, LGALS9, LILRB4, LRG1, LTBP2, MAMDC2, MYL3, NECTIN2, NID1, NOS3, NOTCH3, NT5C1A, PALM2AKAP2, PF4, PGF, PLAUR, PTPRF, QPCT, RAB39B, RBP2, RETN, RNASE1, RNASE6, SDHB, SELE, SELPLG, SHISA5, SLC39A5, SRPX, ST6GAL1, TGFBR2, TNFRSF14, TNFRSF1A, TNR, VEGFA, VIT, VSIG4, VWC2, WFDC12
